Paper: PMC8434763
Gene lists read by software from the paper's tables and supplementary files (Rummagene). Names were converted to human gene symbols, whatever the organism studied; row order is not kept.

Column: v1.xml-Table_1-RNA-binding_protein_RBP
Genes (5): EWSR1, TAF15, TIA1, TARDBP, FUS
